Paper: PMC6559246
Source: Rummagene, which extracts columns of genes from supplementary tables. Genes are given as human symbols even where the study used another organism, and not in the table's order.

Column: v1.xml-Table_4-Antibody
Genes (5): CD14, CD19, CD4, CD8A, PTPRC
